Gene lists read by software from the paper's tables and supplementary files (Rummagene). Names were converted to human gene symbols, whatever the organism studied; row order is not kept.

Genes (15): TLR6 NLRP3 TLR4 RIGI TLR2 TLR9 TLR8 NLRC4 TLR3 TLR7 TLR5 IFIH1 CD209 TLR10 TLR1
Column: vaccines-09-00001.nxml--Pathogen_Recognition_Receptor_PRR
Caption: and C-type lectin (CLR) receptors and the cytoplasmic RIG-I-like (RLR) and NOD-like (NLR) receptors (**Table 2**)  Overview of pathogen recognition receptors, with their respective cellular localization and ligandsToll-like receptors (TLR) [102,103,104,105,106]TLR1TLR2TLR3TLR4TLR5TLR6TLR7TLR8TLR9TLR10NOD-like receptors (NLR)* [107,108]NOD1/2NLRP3NLRC4C-type lectin receptors (CLR) [109]Dectin-1Clec9ADC-SIGNMannose receptorRIG-I-like receptors (RLR) [110]RIG-IMDA-5

Paper: PMC7822154
